Paper: PMC13733919 (part 2 of 2)
Gene lists read by software from the paper's tables and supplementary files (Rummagene). Names were converted to human gene symbols, whatever the organism studied; row order is not kept.

Column: media-4.xlsx-hnRNPA2B1_MAPTV337M-gene_name
Genes (447): AAK1, ABCA5, ACAP3, ADARB1, ADARB2, ADCYAP1, ADCYAP1R1, ADD1, ADGRB3, ADGRL3, AFF3, AGAP1, AGPAT4, AHDC1, AHI1, AIG1, AKIRIN1, AKT2, ANK1, ANK2, ANK3, ANKRD11, ANKRD17, APBB2, ARFGEF1, ARID1B, ASIC2, ASIC4, ASPHD1, ATP11A, ATP2B1, ATP2C1, ATP6V0A1, B3GAT1, BEGAIN, BIN1, BLCAP, BRINP3, CACNA1C, CACNA1E, CACNA2D1, CACNG8, CADM1, CADM2, CADPS, CAMTA1, CBFB, CCNL2, CCSER1, CD47, CDH18, CDH2, CDH4, CDH8, CELF1, CELF3, CELF4, CELF5, CEP170B, CEP85L, CHRM2, CHST1, CHST8, CIC, CIRBP, CLASP1, CLIC1, CLSTN2, CMIP, CNGB1, CNOT12, CNR1, CNTFR, CNTN5, CNTNAP2, CNTNAP5, COA5, COP1, COQ4, CORO2B, CPLX2, CRMP1, CSMD2, CSMD3, CSRNP2, CTBP1, CTBP2, CTIF, CTNNA2, CTNNB1, CTNND2, CUX2, CXXC5, CYTH2, DACH1, DAPK1, DAZAP1, DBNL, DCLK1, DCLK2, DDAH2, DDX17, DDX5, DGKI, DIP2A, DIP2C, DLGAP1, DLGAP4, DMTF1, DNAJB2, DNM1, DNMT3A, DOK4, DPYD, DPYSL2, DPYSL3, DST, DUSP10, DYNC2I1, DYNLL2, DZIP1, EBF1, EBF2, EBF3, EDIL3, ELAVL2, ELAVL3, ELOVL6, EPHA3, EPHB1, EVL, EWSR1, EXOC7, EXT1, FAM120B, FAM171B, FAM219A, FAM219B, FAR1, FARP1, FDPS, FGF14, FGF9, FKBP8, FNDC3A, FSTL1, GABBR1, GABRB3, GALNT13, GALR1, GAP43, GDAP1L1, GNAO1, GNAS, GNB1, GOLGA8B, GPC1, GPC2, GPI, GPSM1, GRB10, GREB1, GRIA4, GRIK1, GRIP1, GRM7, GSK3B, HABP4, HDAC5, HGSNAT, HIBCH, HIC2, HMGCR, HNRNPA1, HNRNPA2B1, HNRNPH3, HSPA12A, IP6K2, ITSN1, JMJD1C, JPH4, KALRN, KAZN, KCNA2, KCNC3, KCNIP2, KCNIP4, KCTD8, KIDINS220, KIF1A, KIF26B, KIF5C, KIRREL3, KLC2, KLF7, KLHL22, KRABD5, LENG8, LHFPL6, LMNA, LPCAT4, LRP8, LRRC41, LRRC4C, LRRFIP1, LRRTM4, LSAMP, LSS, MACF1, MAGI2, MAML3, MAP1B, MAP2, MAP4K4, MAP6, MAPK8IP3, MAPK9, MAPKBP1, MAPRE2, MAPRE3, MAPT, MARCHF11, MAT2A, MATCAP1, MATR3, MCL1, MCRIP1, MDGA1, MDGA2, MEX3A, MGAT3, MGAT4C, MMP16, MPRIP, MRPS25, MSI2, MSMO1, MTMR4, MTURN, MYCBP2, MYL6, MYO5A, MYT1L, NAA35, NAGK, NALF1, NAP1L1, NAV2, NBDY, NBEA, NCAM1, NCAN, NDRG4, NDST4, NDUFA10, NDUFB2, NDUFV3, NEFM, NES, NFASC, NKAIN1, NMNAT2, NNAT, NOVA2, NPDC1, NRCAM, NRG3, NRXN1, NRXN2, NSD2, NSD3, OGA, OGT, ONECUT1, ONECUT2, OXR1, P2RX3, PAM, PBX1, PCBD2, PCBP3, PCBP4, PCDH11X, PCDH11Y, PCDH9, PCM1, PCNX1, PCNX2, PCSK1, PCSK2, PCSK7, PDE10A, PDE4D, PELI2, PFKP, PGBD5, PHRF1, PITPNA, PLCB1, PLEKHA5, PLXNA4, POU4F1, PPIA, PRICKLE2, PRMT2, PSD, PSPC1, PTOV1, PTPRD, PTPRN2, PTPRS, PTTG1IP, PUM2, QSOX1, RAB11FIP3, RAB5B, RAB6B, RAI1, RALGPS1, RAPGEF2, RBFOX2, RBFOX3, RBMS1, RDH11, RERE, RFPL2, RGS17, RIMBP2, RIMS1, RNF130, ROBO1, RORA, RPS6KA2, RPS6KA3, RTN1, RTN4, SCN2A, SCN3A, SCN3B, SCUBE1, SDC3, SDK1, SEC14L1, SECISBP2, SEMA3E, SEMA6C, SEMA6D, SEPTIN11, SEPTIN2, SEPTIN5, SETD5, SFPQ, SGIP1, SHANK3, SHC3, SHC4, SHF, SLC17A6, SLC25A29, SLC2A11, SLC35G2, SLC38A1, SLC5A7, SLC6A15, SLC6A6, SLIT2, SMYD3, SNAP25, SNPH, SNRNP70, SORBS1, SPMIP6, SPOCK1, SPTAN1, SPTBN1, SPTLC1, SREBF2, SRGAP3, SRRM3, SRRM4, SSBP3, SSBP4, ST8SIA1, STAU2, STMN2, STMN4, STOX2, STRBP, STX16, STXBP1, SUGP2, SV2B, SYP, SYT1, SYT2, SYT5, TAF15, TAFA2, TAGLN3, TARBP1, TARDBP, TBKBP1, TCEAL4, TENM4, TMEM130, TMEM132A, TMEM178A, TMEM181, TMEM242, TMTC1, TNPO1, TNRC6B, TP53BP1, TP53I11, TPD52L2, TRAK1, TRIM9, TRPM3, TSPAN14, TTC3, TTLL7, TUBB2B, TUSC3, TXNDC15, UBE2G2, UBE3C, UBL3, UNC5D, UPP1, WASHC1, WDR86, WNK2, WSB1, XKR4, XKR6, XPO1, ZBTB4, ZMIZ1, ZMYM2, ZNF266, ZNF326, ZNF428, ZNF512B, ZNF587, ZNF638, ZNF804A, ZNF91

Column: media-5.xlsx-Differential_Binding_Windows-gene_name
Genes (1437): AAAS, AAGAB, ABCA5, ABCC5, ABLIM1, ABR, ACAP2, ACAP3, ACAT2, ACIN1, ACTL6B, ACTR2, ACVR1B, ACVR2A, ACVR2B, ADAMTS10, ADAR, ADARB1, ADARB2, ADCY6, ADCYAP1, ADCYAP1R1, ADD1, ADD2, ADGRB1, ADGRB3, ADGRL1, ADGRL2, ADGRL3, AFDN, AFF3, AFF4, AGAP1, AGAP3, AGO1, AGPAT4, AGRN, AGTPBP1, AHDC1, AHI1, AIG1, AK3, AKAP12, AKAP6, AKAP8L, AKIRIN1, AKT2, ALDH7A1, ANK1, ANK2, ANK3, ANKIB1, ANKRD10, ANKRD11, ANKRD17, ANKRD36, ANKRD44, ANKRD52, ANKRD54, ANKS1A, ANO5, ANP32A, ANXA6, AP1G2, AP3B2, APBA1, APBA2, APBB2, APC, APC2, ARF3, ARFGEF1, ARGLU1, ARHGAP21, ARHGAP33, ARHGAP5, ARHGEF11, ARHGEF12, ARHGEF4, ARHGEF7, ARHGEF9, ARID1A, ARID1B, ARK2C, ARLN, ARMCX3, ARRB1, ARRB2, ARRDC1, ARVCF, ASIC2, ASIC4, ASPHD1, ASTN1, ASXL3, ATOSA, ATP11A, ATP13A3, ATP2B1, ATP2C1, ATP6V0A1, ATP6V1A, ATP8A1, ATP8A2, ATXN1, ATXN7L1, ATXN7L2, ATXN7L3B, AUTS2, AVL9, AZIN1, B3GAT1, B4GALNT4, BASP1, BAZ1B, BBS7, BCAR1, BCL11A, BCLAF1, BCOR, BEGAIN, BEX1, BEX2, BEX4, BEX5, BICD1, BICRAL, BIN1, BIRC6, BIVM, BLACAT1, BLCAP, BNC2, BPNT2, BRD4, BRF1, BRINP1, BRINP3, BRWD1, BRWD3, BSN, BTNL9, C11orf58, C14orf132, C1orf21, C1orf216, C22orf39, C2CD5, C3orf18, C5orf24, CA11, CABIN1, CACNA1A, CACNA1B, CACNA1C, CACNA1E, CACNA2D1, CACNB3, CACNG4, CACNG7, CACNG8, CADM1, CADM2, CADM3, CADM4, CADPS, CAMK2B, CAMK2D, CAMK2G, CAMTA1, CASD1, CASK, CASTOR2, CATSPERG, CAVIN4, CBFB, CBLB, CBS, CBX1, CBX5, CBX6, CCDC136, CCDC14, CCDC88A, CCNL2, CCNT2, CCNY, CCSER1, CCSER2, CD276, CD2AP, CD46, CD47, CDC16, CDC42BPA, CDC42SE1, CDC50A, CDH2, CDH22, CDH4, CDH8, CDK14, CDKN2D, CDS2, CELF1, CELF3, CELF4, CELF5, CENPB, CENPT, CEP170, CEP170B, CEP85L, CERS4, CERS5, CHD3, CHD9, CHGA, CHGB, CHN2, CHORDC1, CHRM2, CHST1, CHST8, CHTOP, CIAO1, CIC, CIRBP, CLASP1, CLASP2, CLEC16A, CLIP1, CLSTN2, CLVS2, CMIP, CNGB1, CNOT12, CNR1, CNTFR, CNTN1, CNTN5, CNTNAP1, CNTNAP2, CNTNAP5, COA5, COP1, COQ4, CORO2B, COX6C, CPE, CPEB3, CPLX2, CPXM1, CRACD, CRMP1, CSDE1, CSMD2, CSMD3, CSNK1D, CSNK2A1, CSRNP2, CTBP1, CTBP2, CTIF, CTNNA2, CTNNB1, CTNND2, CUL4A, CUX2, CXXC5, CYFIP2, CYRIB, CYTH1, CYTH2, DAAM1, DAB1, DACH1, DAPK1, DAZAP1, DBN1, DBNL, DCAF8, DCAKD, DCC, DCLK1, DCLK2, DCTN1, DCUN1D2, DCX, DDAH2, DDX17, DDX5, DDX6, DENND2A, DENND5B, DGCR2, DGKI, DHCR24, DHDDS, DHX9, DIP2A, DIP2C, DIRAS1, DISP3, DLG4, DLGAP4, DMTF1, DNAAF9, DNAH14, DNAJA1, DNAJB2, DNAJB6, DNAJC6, DNER, DNM1, DNMT3A, DOCK3, DOK4, DOK6, DOP1A, DPH7, DPYSL2, DPYSL3, DPYSL5, DRC4, DST, DTNA, DTX1, DUSP10, DUSP4, DYNC1H1, DYNC1I2, DYNC1LI2, DYNC2I1, DYNLL2, DYRK1A, DZIP1, EBF1, EBF2, EBF3, EDIL3, EFNA5, EFR3B, EIF3A, EIF3F, EIF4B, EIF4G3, ELAVL2, ELAVL3, ELAVL4, ELF2, ELFN1, ELFN2, ELMO2, ELMOD2, ELOVL6, ELP1, ELP2, EME2, ENAH, ENC1, ENSA, ENTPD4, ENTPD6, EPB41L1, EPB41L3, EPB41L5, EPC1, EPHA3, EPHA6, EPHB1, EPN2, EPS15L1, ERC2, ERICH1, ESRRA, EVL, EWSR1, EXOC7, EXT1, EZH1, FADS1, FADS2, FAM120B, FAM13C, FAM156A, FAM156B, FAM168A, FAM168B, FAM171B, FAM193A, FAM20C, FAM219A, FAM219B, FAM241B, FAM53B, FAM78B, FAN1, FAR1, FARP1, FBXL16, FBXL17, FBXL19, FBXL5, FBXO11, FBXW4, FDFT1, FDPS, FEZ1, FEZ2, FGF9, FGFBP3, FGFR1, FIGNL2, FKBP3, FLRT2, FMNL2, FNBP1L, FNDC3A, FOXRED1, FRMD3, FRMD4A, FRMD5, FRRS1L, FSTL1, FTO, FUS, FXYD7, FYN, FYTTD1, FZR1, GAB2, GABARAPL1, GABBR1, GABRB3, GAL3ST4, GALNT11, GALNT13, GALR1, GALT, GAP43, GAS6, GATAD2B, GBA2, GDAP1, GDAP1L1, GDF11, GFOD2, GGA1, GGT7, GIGYF2, GLYR1, GNAI2, GNAO1, GNAQ, GNAS, GNAZ, GNB1, GNG2, GNL1, GOLGA3, GOLGA7B, GOLGA8A, GOLGA8B, GPC1, GPC2, GPC6, GPCPD1, GPI, GPR153, GPR173, GPRIN3, GRB10, GREB1, GREB1L, GRIA2, GRIA4, GRID1, GRIK1, GRIK5, GRIN3A, GRIP1, GRK5, GRM7, GSE1, GSK3B, GTF2I, GYS1, HABP4, HCN3, HCN4, HDAC2, HDAC3, HDAC5, HDGFL3, HECTD4, HECW1, HERC1, HERC4, HGSNAT, HIBCH, HIC2, HIF1AN, HINT3, HIPK2, HIRA, HIVEP2, HIVEP3, HM13, HMGCR, HMGCS1, HNRNPA1, HNRNPA2B1, HNRNPC, HNRNPD, HNRNPH1, HNRNPH2, HNRNPH3, HNRNPL, HNRNPM, HNRNPR, HNRNPU, HNRNPUL1, HOOK2, HSD11B1L, HSP90AB1, HSPA12A, HSPA13, HSPA4, ID4, IDH3G, IDI1, IFT81, IGDCC4, IGF1R, IGF2BP2, IL11RA, ILF3, INA, INPP4A, INTS10, INTS6L, IP6K2, IPO9, IQCJ-SCHIP1, ISLR2, ITM2C, ITSN1, IVNS1ABP, JAKMIP2, JAM3, JAZF1, JMJD1C, JMJD7-PLA2G4B, JPH4, KALRN, KANSL1, KAT6A, KATNAL1, KAZN, KBTBD2, KCNB2, KCNC1, KCNC3, KCNH7, KCNIP1, KCNIP2, KCNJ6, KCNK10, KCNQ2, KCTD10, KCTD12, KCTD8, KDM1A, KDM4B, KDM5B, KDM6B, KHDRBS2, KIAA0232, KIAA0753, KIDINS220, KIF1A, KIF1B, KIF21A, KIF21B, KIF26B, KIF3B, KIF5A, KIF5C, KIRREL1, KIRREL3, KLC1, KLC2, KLF12, KLF7, KLHDC10, KLHDC3, KLHL14, KLHL22, KLHL24, KLHL29, KMT2C, KMT2E, KPNA4, KRABD2, KRABD5, LANCL2, LARGE1, LBH, LBR, LCOR, LDB1, LDLRAD4, LENG8, LHFPL4, LHFPL6, LHX9, LIN7C, LINGO1, LINGO2, LMBR1L, LMO1, LMO4, LMX1B, LOC124906262, LPCAT4, LPGAT1, LRFN5, LRP1, LRP1B, LRP8, LRRC3, LRRC41, LRRC49, LRRC4B, LRRC4C, LRRC7, LRRC8D, LRRFIP1, LRRFIP2, LRRTM4, LSAMP, LSS, LUC7L, LYSMD1, LZTS3, MACF1, MACROH2A1, MADD, MAGI1, MAGI2, MAGI3, MAML3, MAN2A2, MAP1B, MAP2, MAP3K12, MAP3K2, MAP3K4, MAP4K3, MAP4K4, MAP4K5, MAP6, MAP7, MAP7D1, MAPK10, MAPK8, MAPK8IP1, MAPK8IP3, MAPK9, MAPKBP1, MAPRE2, MAPRE3, MAPT, MARCHF6, MARCKS, MARCKSL1, MARK1, MARK3, MAST1, MAT2A, MATCAP1, MATR3, MAZ, MBOAT2, MCF2L2, MCL1, MCM3AP, MDGA1, MDGA2, MECP2, MED13, MED13L, MED15, MED4, MEGF8, MEIS3, MEMO1, MEX3A, MGAT3, MGAT4C, MGAT5, MICAL1, MICAL3, MICU2, MICU3, MIGA1, MKRN1, MLLT6, MMP16, MOB1B, MORF4L1, MPDZ, MPHOSPH6, MPP3, MPRIP, MRPS25, MRS2, MRTFA, MSANTD4, MSI2, MSMO1, MT-CO3, MT-ND5, MTA1, MTCL2, MTF2, MTMR4, MTMR6, MTSS1, MTURN, MTUS2, MVD, MXD4, MYCBP2, MYH10, MYL6, MYO5A, MYT1L, MZF1, MZT2A, N4BP2L2, NAA35, NAALAD2, NAGK, NALF1, NAP1L1, NAP1L4, NAP1L5, NAPB, NAPG, NARF, NASP, NAV1, NAV2, NBDY, NBEA, NBPF15, NCAM1, NCAM2, NCAN, NCKAP1, NCOA1, NCOA2, NCOR1, NCOR2, NDFIP1, NDRG4, NDST1, NDST4, NDUFA10, NDUFB2, NDUFS1, NDUFV3, NEDD4L, NEFM, NEGR1, NES, NFASC, NFE2L1, NINL, NIPSNAP1, NISCH, NKAIN1, NKAIN2, NKAIN3, NLGN1, NME1-NME2, NMNAT2, NOL4L, NONO, NOVA1, NOVA2, NPAS3, NPDC1, NPTN, NRCAM, NREP, NRF1, NRG1, NRG3, NRN1, NRXN1, NRXN2, NSD2, NSD3, NSG1, NSG2, NTM, NUCLEOLIN, NUDCD3, NUDT21, NUDT3, NUMA1, NUMBL, NUP93, NXPH4, NYAP1, OCIAD1, ODF2L, OGA, OGT, OLFM3, ONECUT1, ONECUT2, OPA1, ORMDL3, OSGEP, P2RX3, PABPN1, PACS2, PAK1, PAK5, PALM, PAM, PANK2, PANK3, PBX1, PBX3, PCBD2, PCBP3, PCBP4, PCDH1, PCDH11X, PCDH11Y, PCDH19, PCDH7, PCDH9, PCGF3, PCM1, PCNP, PCNX1, PCSK1, PCSK2, PCSK7, PDAP1, PDCD7, PDE4B, PDE4D, PDE7A, PDE9A, PEG10, PELI2, PEX26, PEX3, PGBD5, PGM2L1, PGP, PHACTR1, PHF14, PHIP, PHRF1, PI4KA, PIAS2, PIK3CB, PIP4K2B, PIP5K1A, PISD, PITPNM3, PJA2, PLCG1, PLCL1, PLCXD3, PLD3, PLEKHA1, PLEKHA5, PLEKHA6, PLEKHH1, PLPPR1, PLXNA1, PLXNA4, PLXNB1, PNISR, PNMA2, PNMA8A, PNMA8C, PNN, PODXL2, POMT1, POTEF, POU4F1, PPIA, PPIP5K2, PPM1E, PPM1F, PPP1CC, PPP1R21, PPP2R2B, PPP2R2C, PPP3CA, PPP3CB, PPP4R3A, PPP4R3B, PPP6R2, PRDM2, PREPL, PRICKLE2, PRKAR1A, PRKAR2B, PRKCB, PRKCE, PRKG1, PRMT2, PRPF38A, PRPF38B, PRRC2A, PRRC2B, PRRC2C, PRRT2, PRRT4, PSAP, PSD, PSD2, PSMG4, PSPC1, PTBP2, PTOV1, PTPN12, PTPN5, PTPRF, PTPRG, PTPRK, PTPRN2, PTPRO, PTPRS, PTTG1IP, PUM1, PUM2, PXDN, PXYLP1, QSOX1, QTRT1, RAB11A, RAB11FIP3, RAB11FIP4, RAB21, RAB3C, RAB40C, RAB5A, RAB6A, RAB6B, RABGAP1L, RAD23B, RAD54L2, RAF1, RAI1, RALGPS1, RALY, RALYL, RANBP17, RAP1A, RAPGEF2, RAPH1, RASA1, RASAL2, RBCK1, RBFOX2, RBFOX3, RBM25, RBM26, RBM3, RBM33, RBM39, RBM5, RBM6, RBM8A, RBMS1, RBMX, RBX1, RC3H2, RCOR3, RDH11, REEP1, REEP2, REPS1, RERE, RFPL2, RFX3, RGMA, RGMB, RGP1, RGS17, RHOBTB2, RIMBP2, RIMS1, RIMS2, RIOK3, RIPOR1, RMND5A, RNF130, RNF146, RNF152, RNF220, RNF40, RNPC3, ROBO1, ROBO2, RORA, RPAIN, RPL10, RPL14, RPL3, RPL37, RPL7, RPS6KA2, RPS6KA3, RPS6KL1, RSPRY1, RTN1, RTN3, RTN4, RTN4RL1, RUFY3, RUNX1T1, SAFB, SAMD11, SAMD14, SAMD4B, SAMD5, SARM1, SBDS, SBK1, SC5D, SCAF8, SCAMP5, SCD, SCD5, SCN1A, SCN2A, SCN3A, SCN3B, SCN9A, SCOC, SCRN1, SCUBE1, SDC3, SDK1, SDR39U1, SEC14L1, SECISBP2, SELENOI, SEMA4D, SEMA6C, SEMA6D, SENP6, SENP7, SEPTIN11, SEPTIN2, SEPTIN3, SEPTIN5, SEPTIN7, SERF2, SERINC1, SERINC2, SERINC3, SESTD1, SETBP1, SETD2, SETD5, SEZ6L, SFPQ, SFXN3, SGIP1, SH2B2, SH3BP2, SH3BP5, SH3PXD2A, SHANK1, SHANK3, SHC2, SHC3, SHC4, SHF, SHPRH, SHTN1, SIPA1L2, SIRT2, SKIC8, SKIDA1, SKIL, SLC17A6, SLC1A2, SLC23A2, SLC24A4, SLC25A29, SLC2A11, SLC35E3, SLC35F1, SLC35G2, SLC35H1, SLC37A1, SLC38A1, SLC39A6, SLC4A8, SLC5A7, SLC6A15, SLC6A6, SLC7A6, SLC8A1, SLIT1, SLIT2, SLIT3, SMARCA4, SMARCA5, SMARCD3, SMARCE1, SMC1A, SMG5, SMG6, SMG7, SMG9, SMIM13, SMPD4, SMYD3, SNAP25, SNAP91, SNAPC3, SNCA, SNPH, SNRNP35, SNRNP70, SNRPN, SNX1, SOBP, SOCS7, SOD2, SORBS1, SORBS2, SORCS2, SOS1, SOX11, SOX4, SPACA6, SPCS2, SPIN1, SPIRE2, SPMIP6, SPOCK1, SPPL3, SPRED2, SPTAN1, SPTBN1, SPTBN4, SPTLC1, SRCIN1, SREBF2, SRGAP1, SRGAP3, SRP14, SRPK2, SRRM4, SRSF4, SRSF5, SRSF8, SSBP2, SSBP3, SSBP4, SSH2, ST20-MTHFS, ST7, ST8SIA1, ST8SIA2, STAMBPL1, STAU2, STK38, STMN2, STMN4, STOX2, STRBP, STRN4, STX16, STX2, STX7, STXBP1, SUCLG1, SULF2, SUN1, SUZ12, SYMPK, SYNGR1, SYP, SYT1, SYT14, SYT2, SYT4, SYT5, SYT6, SYT7, TACC2, TAF15, TAFA2, TAFA5, TAGLN3, TANC2, TAOK1, TAOK2, TARBP1, TARDBP, TBCK, TBL1XR1, TCAIM, TCEAL2, TCEAL3, TCEAL4, TCF12, TCF20, TENT2, TENT4B, TET3, TFCP2, TGFBR1, THOC5, TIA1, TIAL1, TLE3, TLE5, TMED8, TMEFF2, TMEM130, TMEM132A, TMEM163, TMEM178A, TMEM181, TMEM242, TMEM25, TMEM33, TMEM43, TMOD2, TMTC1, TNFRSF25, TNIK, TNK2, TNKS, TNPO1, TNRC18, TNRC6A, TNRC6B, TNRC6C, TOM1L2, TOMM20, TOP1, TOP6BL, TP53BP1, TP53I11, TPPP, TPTEP2-CSNK1E, TRA2A, TRA2B, TRAK1, TRAPPC11, TRAPPC12, TRIM3, TRIM33, TRIM41, TRIM44, TRIM46, TRIM9, TRIO, TRIOBP, TRIP12, TRPC1, TSC22D1, TSLIG2, TSNARE1, TSPAN13, TSPAN14, TSPAN3, TSPOAP1, TSPYL1, TSPYL4, TSR2, TTBK1, TTC14, TTC17, TTC21B, TTC28, TTC3, TTC7B, TTLL3, TTLL7, TTYH3, TUB, TUBA1A, TUBB2B, TULP4, TUSC3, TVP23C-CDRT4, TXNDC15, UBA1, UBAP1L, UBE2D3, UBE2E2, UBE2E3, UBE2G2, UBE2H, UBE2K, UBE2N, UBE2QL1, UBE2W, UBE3C, UBL3, UBR5, UBXN4, UBXN7, UCHL1, UFM1, UGGT2, ULK2, UNC50, UNC5C, UNC5D, UNC79, UPF3A, UPK3BL2, UPP1, UQCRC1, USP14, USP22, USP32, USP33, USP4, USP48, VASH2, VAV2, VGF, VPS13A, VPS36, VSTM2A, WASHC1, WDFY3, WDR33, WDR6, WDR82, WDR86, WNK1, WNK2, WSB1, XKR4, XKR6, XKR7, XPO1, XPR1, XRCC5, XRN2, YBX1, YEATS2, YLPM1, YME1L1, YPEL1, YTHDC1, YWHAG, ZBED5, ZBTB12, ZBTB4, ZC2HC1A, ZC3H13, ZC3H7B, ZC3H8, ZDHHC11B, ZDHHC21, ZDHHC22, ZEB1, ZFAND3, ZFC3H1, ZFP90, ZFYVE16, ZKSCAN1, ZMIZ1, ZMIZ2, ZMYM2, ZMYND8, ZNF148, ZNF189, ZNF207, ZNF250, ZNF266, ZNF292, ZNF300, ZNF316, ZNF326, ZNF33B, ZNF382, ZNF385D, ZNF423, ZNF428, ZNF439, ZNF445, ZNF471, ZNF48, ZNF512B, ZNF518A, ZNF532, ZNF580, ZNF587, ZNF608, ZNF609, ZNF618, ZNF638, ZNF652, ZNF69, ZNF692, ZNF697, ZNF718, ZNF730, ZNF768, ZNF789, ZNF804A, ZNF821, ZNF841, ZNF883, ZNF891, ZNHIT6, ZNRF1, ZRANB2, ZSCAN18, ZSCAN29, ZSWIM5

Column: media-9.xlsx-Sheet1-qPCR_Primers
Genes (10): EPDR1, GAPDH, INPP5F, MAD2L2, NPM3, PLP2, PSMB4, SCGN, SDC2, UTS2
